Source: Rummagene, which extracts columns of genes from supplementary tables. Genes are given as human symbols even where the study used another organism, and not in the table's order.

Genes (39): UBE2D3, MCM2, CREBBP, HRG, POLH, LIG1, UBR5, ERCC2, PARP2, NADK, MCM3, THOC5, RAD23B, CTBP1, DNMT3B, RECQL5, RECQL4, POLE, RECQL, CARM1, DNMT1, PARP1, ERCC3, RNF8, DNMT3A, POLD2, PRMT2, MCM7, MCM4, SIRT2, RTEL1, PRKDC, RYK, SRC, ATM, SMG6, WRN, ATR, CTDP1
Column: pone.0314012.s001.xlsx-S3_Table-S3_Table_Protein_and_metabolite_degree_of_interactions_Degree_of_interactions_between_the_42_metabolites_and_39_ALT-related_proteins

Genes (415): KAT2A, PPP1R10, LIG3, SIRT1, FANCG, H3C12, INO80C, AR, MCM6, HNRNPA1, BCCIP, POT1, RAD51B, POLD2, FANCI, H2AC1, TOP1, CEP164, PPP1CB, DNA2, TBX2, ERCC1, APEX1, ACYP2, H3C3, BAZ2A, STAG2, NABP2, ZNF208, RINT1, RAD18, DOT1L, POLD4, UPF3A, REL, BCL11A, THOC3, CARM1, POLE, TERF1, RNF8, SIRT6, SNRPB, PPP1CC, XRCC3, POLH, HDAC4, SENP6, TOP3A, TCF7, FANCL, FAAP100, CTDP1, KLF9, PITX1, NSMCE3, RAD50, RAD54L, BRCA2, RAD17, RPS6KB2, STAG1, NSMCE2, ATR, CCT5, H4C5, UIMC1, H4C6, FAAP24, H3-4, MACROH2A2, UBR5, PARP1, RELB, TSPYL6, SUMO3, ZSWIM7, MCM3, ATM, KAT2B, ZEB2, LRATD1, MSH6, ISG15, PPP1CA, ORC3, HNRNPC, H3C8, H3C4, KMT5C, MAP3K5, LSM11, ARID1A, H4C13, CBX1, NUCLEOLIN, PPARG, SMG7, SLX1A, H2AX, PI4K2B, BMP7, TOP3B, CAMK2G, TRIP13, THOC2, XRCC5, RFC2, H4C15, TP73, SUV39H1, NFKB2, ACD, H3C7, FANCM, XRCC2, RYK, H4C4, KMT5B, ATRIP, H3-3A, DCLRE1C, DNMT3A, UPF1, PRMT3, RAD51AP1, CCT7, NFATC1, H4C16, PRKDC, PML, HNRNPU, CHTF18, CERS1, MCPH1, RFC5, MBD2, SMC3, CBX5, SMCHD1, CERK, ATF1, PINX1, CTBP1, PRIM2, H3C2, KDM4B, ERCC5, TP53, HDAC2, TOPBP1, PALB2, H4C8, PIAS1, HNRNPK, RAD52, POLA1, LIG4, ORC6, PRIM1, TOP2A, SPHK2, H2BC3, H4C3, TAF9, TP53BP1, USF1, SMC5, CBX3, TOP2B, RPA2, EID3, EXO1, ORC4, HELZ, ZSCAN4, CEBPA, PMS1, HDAC3, CREBBP, MCM2, FOXK1, GTF2B, MCRS1, ACAD10, LRWD1, POU5F1, FOS, RAD51C, LRATD2, PRMT5, JUNB, RPA3, RAD21, MPHOSPH6, PIF1, H3C10, REV1, CTCF, NR1H3, SUMO1, UBE2D3, NADK, ORC1, CDKN1A, ORC5, MYOG, CHFR, DNMT1, GNL3, MSH5, XRCC4, MSH3, MYF6, KDM4C, MLH1, MCM5, NBN, FOXD2, BARD1, LIG1, ISG20, PRMT6, POLE4, ABRAXAS1, RUNX2, TERF2IP, RAP1A, NSMCE4A, IKZF1, RAD9A, RAD54B, THOC5, HUS1, HRG, RAD51, RTEL1, VDR, SRC, MEN1, SMG6, SNAI1, NDC80, MCM4, MYOCD, POLE3, PCNA, HNF4A, MUTYH, HDAC7, TINF2, SMC1A, ROCK1, TEN1, H4C11, XRCC6, DEK, RAD1, NR2F2, CEBPB, DCLRE1A, SEM1, SP3, H3C6, BHLHE40, CCT2, TCP1, MRE11, IRF1, H4C1, POLA2, HMBOX1, FOSL1, TRIM28, POLL, SENP3, JUN, ERCC4, SP110, MZF1, ERCC2, RMI1, MAD1L1, NAT10, TFAP2C, BRCA1, KMT2A, GMNN, USF2, ZBTB16, SENP1, MAPK8, SFR1, PIAS4, FOSB, NHEJ1, RBBP8, UPF2, THOC6, MCM7, KLF2, MYF5, RPA1, RMI2, PRMT1, H4C2, PRMT2, SLX4, GNL3L, XBP1, NABP1, HMGN5, REST, POLD1, FANCE, RFC1, RAPGEF3, CLSPN, H4C14, TEP1, LRIF1, H4C9, TERF2, EPAS1, MXD1, SEPHS2, SENP7, POLM, NRIP1, RB1, RIF1, ERCC3, THOC1, SENP5, SUMO2, CTC1, TCEAL7, PURA, FANCF, FOXL2, MDC1, BRIP1, DCLRE1B, FBH1, FOXO3, SGO1, PCK1, MAZ, RECQL5, SIRT2, FANCD2, RAD51D, STN1, NFX1, RFC4, H3C1, SMG5, ZBTB48, RAD23B, RECQL, FANCA, POLD3, MACROH2A1, H2BC1, WRNIP1, APLF, UBE2I, KDM1A, KDM4A, TAL1, ZBTB9, MAP4K3, SP100, RECQL4, PIN1, SUV39H2, DNMT3B, H4C12, RFC3, ORC2, AHR, CCT4, HNRNPA2B1, SMAD3, BLM, NR2C2, MUS81, MXI1, WRN, CNOT12, EGR1, SMC6, EME1, WT1, HDAC1, ATF6, NSMCE1, HAT1, PARP2, FANCB, E2F1, MORC3, SP1, MSH4, GEN1, SWI5, FOSL2, PARP4, ATF2, H3C11, HMGB1, SNRPD3, FEN1, POLE2, FANCC
Column: pone.0314012.s001.xlsx-S5_table-S5_Table_Number_of_genomic_alterations_of_ALT_genes_in_soft_tissue_tumors

Genes (53): PCK1, UBR5, CTBP1, BMP7, DOT1L, CTDP1, RTEL1, ATF1, PRMT5, MCM3, MAP3K5, ATR, PARP1, PRKDC, RECQL5, BLM, UBE2D3, LIG1, HDAC2, LIG4, BRIP1, DNMT3A, SMG6, CREBBP, MCM2, PRMT2, HDAC4, AHR, ATM, PARP2, ERCC3, DNMT1, RECQL4, MCM4, POLD2, SIRT2, SRC, MCM7, CARM1, POLH, RECQL, NADK, POLE, WRN, DNMT3B, HRG, RAPGEF3, ERCC2, THOC5, RYK, JUN, RAD23B, RNF8
Column: pone.0314012.s001.xlsx-S6_Table-S6_Table_Protein_and_metabolite_degree_of_interactions_in_soft_tissue_tumors

Genes (81): ATM, THOC5, RECQL4, PIK3CB, HRG, PPM1D, MAPK1, SMG6, MCM2, RHOA, ARAF, AKT1, POLD2, PIK3CA, SETDB1, UBR5, PIK3R2, PIM1, CARM1, IDH1, ALK, ATR, BRAF, CHD4, FLT3, POLH, CYSLTR2, PLCG1, ACVR1, RET, DDX5, FGFR2, CBL, SRC, DNMT3A, EZH2, MET, LIG1, SIRT2, PARP1, UBE2D3, ERBB2, CDK4, IDH2, RAF1, JAK2, PRMT2, JAK1, PDGFRA, POLE, DNMT1, TERT, ROS1, KIT, PTPN11, MCM7, RTEL1, MAP2K1, WRN, ERBB4, DNMT3B, JAK3, PARP2, CTDP1, MCM4, EGFR, RECQL, CTBP1, RYK, ERCC2, ERCC3, NADK, RECQL5, ERBB3, PRKDC, ABL1, CREBBP, FGFR3, MCM3, SGK1, RNF8
Column: pone.0314012.s001.xlsx-S9_Table-S9_Table_Interactions_between_ALT-related_proteins_metabolites_and_pan-cancer_oncogenes

Genes (36): EGFR, JAK2, PDGFRA, PIK3CA, PIK3CB, RAF1, POLE, PTPN11, WDTC1, MCM7, DNMT3B, ATR, RHOA, ERBB3, JAK3, MAPK1, EZH2, BRAF, PLCG1, PIK3R2, ERBB4, IDH2, CBL, SRC, MCM4, MAP2K1, PARP2, FGFR3, PRKDC, ERCC3, ATM, ERBB2, DNMT3A, JAK1, MCM3, MET
Column: pone.0314012.s001.xlsx-S9_Table-Unnamed_2

Paper: PMC11845024
